Paper: PMC3200451
Source: Rummagene, which extracts columns of genes from supplementary tables. Genes are given as human symbols even where the study used another organism, and not in the table's order.

Column: v1.xml-Table_1-Gene
Genes (18): CACNA1A, CACNA1H, CHRNA2, CHRNB2, GABRA1, GABRB3, GABRG2, GLRA1, KCNA1, KCNC3, KCNMA1, KCNQ2, KCNQ3, RYR1, RYR2, SCN1A, SCN1B, SCN2A
